Paper: PMC13652960
Source: Rummagene, which extracts columns of genes from supplementary tables. Genes are given as human symbols even where the study used another organism, and not in the table's order.

Column: CNR2-9-e70717-s004.xlsx-Supplementary_Material_Table_S-Unnamed_3
Genes (133): ABCB1, AKT2, ANKRD46, ANP32A, APAF1, BASP1, BCL10, BCL2, BCL6, BID, BMI1, BMPR2, BTG2, CADM1, CASP8, CBX4, CCL20, CDC25A, CDK2AP1, CEBPB, CLU, COL4A1, DAXX, DDAH1, DERL1, DNM1L, DOCK4, DOCK5, DOCK7, DUSP10, E2F1, EGFR, EGLN1, EIF4A2, ERBB2, FAS, FASLG, FBXO11, FMOD, FOXO1, FZD6, GDF5, HMGB1, HNRNPK, HPGD, ICAM1, ICOSLG, IGF1R, IL12A, IL1B, IRAK1, ISCU, JAG1, JMY, LRP6, LRRFIP1, MAP2K3, MARCKS, MEF2C, MMP9, MSH2, MSH6, MSLN, MT-CO2, MTAP, MYD88, NAV3, NCAPG, NFIA, NFIB, NTF3, OXTR, PCBP1, PCGF2, PDCD4, PIAS3, PIK3R1, PLAT, PLOD3, PPARA, PPIF, PSMD9, PTEN, PTPN14, RASA1, RASGRP1, RECK, REST, RHO, RHOB, RPS7, RTN4, SATB1, SERPINB5, SERPINI1, SETD2, SIRT2, SMAD7, SMARCA4, SMN2, SOCS1, SOCS4, SOCS6, SOD3, SOX2, SOX5, SP1, SPRY2, STAT3, STUB1, TAP1, TCF21, TGFB2, TGFBI, TGFBR2, TGFBR3, TGIF1, TIAM1, TICAM2, TIMP3, TLR3, TM9SF3, TNFRSF10B, TOPORS, TP53BP2, TP63, TPM1, TRAF7, UBE2N, VEGFA, VHL, WWP1, YOD1

Column: CNR2-9-e70717-s004.xlsx-Supplementary_Material_Table_S-Unnamed_5
Genes (125): ABCB1, AKT2, ANKRD46, ANP32A, APAF1, BASP1, BCL10, BCL2, BCL6, BID, BMI1, BMPR2, BTG2, CADM1, CASP8, CBX4, CCL20, CDC25A, CDK2AP1, CEBPB, CLU, COL4A1, DDAH1, DERL1, DNM1L, DOCK4, DOCK5, DOCK7, DUSP10, E2F1, EGFR, EGLN1, EIF4A2, ERBB2, FAS, FASLG, FBXO11, FMOD, FOXO1, FZD6, GDF5, HMGB1, HNRNPK, HPGD, ICAM1, ICOSLG, IGF1R, IL12A, IL1B, IRAK1, ISCU, JAG1, JMY, LRRFIP1, MAP2K3, MARCKS, MEF2C, MMP9, MSH2, MSH6, MSLN, MTAP, MYD88, NAV3, NCAPG, NFIA, NFIB, NTF3, OXTR, PCBP1, PDCD4, PIAS3, PIK3R1, PLAT, PLOD3, PPARA, PPIF, PSMD9, PTPN14, RASA1, RASGRP1, RECK, REST, RHO, RHOB, RPS7, RTN4, SATB1, SERPINB5, SERPINI1, SETD2, SMAD7, SMARCA4, SOCS1, SOCS4, SOCS6, SOD3, SOX2, SOX5, SP1, SPRY2, STAT3, STUB1, TCF21, TGFB2, TGFBI, TGFBR2, TGFBR3, TGIF1, TIAM1, TICAM2, TIMP3, TLR3, TM9SF3, TNFRSF10B, TOPORS, TP53BP2, TP63, TPM1, TRAF7, UBE2N, VEGFA, VHL, WWP1, YOD1

Column: CNR2-9-e70717-s002.xlsx-Supplementary_Material_Table_S-Unnamed_3; CNR2-9-e70717-s002.xlsx-Supplementary_Material_Table_S-Unnamed_5
Genes (6): BCL11A, ECM1, FASN, MAF, PRKCD, SYK
